Paper: PMC6952365
Source: Rummagene, which extracts columns of genes from supplementary tables. Genes are given as human symbols even where the study used another organism, and not in the table's order.

Column: 41419_2019_2202_MOESM6_ESM.xlsx-Sheet1-Gene
Caption: the median value. In this manner we selected 371 genes (Fig. 1b and Table **S1**)  Table S1
Genes (367): AANAT, AASDHPPT, ABCA4, ACAA2, ACTA2, ACTB, ACVR1B, ADH1B, ADH6, ADIPOQ, AGPAT4, AKAP9, ALCAM, ALDH18A1, ALDH3B2, ALDH5A1, ALMS1, AMHR2, AMPH, ANAPC5, ANKRD6, ANP32A, ANXA3, APOA4, APOC2, APPBP2, APPL2, AREG, ARF4, ARF6, ARHGEF5, ARL4D, ARPC1B, ATP1A1, ATP5MF, ATP6V1A, B3GALT1, B3GNT3, B4GALT5, BCL10, BCL2L11, BECN1, BFAR, BIRC3, BMP8A, BTLA, BUB3, C1QL4, C1R, C1S, CABIN1, CALM3, CANT1, CAPN1, CARD9, CARTPT, CBL, CBX5, CCNI, CCR7, CD180, CD5, CD55, CDC25B, CDC7, CDKN2B, CDKN3, CDNF, CEACAM1, CELA2B, CELSR1, CHDH, CHKA, CHST1, CHST14, CITED2, CKM, CKS1B, CLC, CLDN16, CLDN19, CLDN23, CLK3, CMA1, CMAS, CNP, CNPY4, COL22A1, COL6A1, COL9A3, COQ7, COX10, COX15, CSK, CSMD1, CSTF1, CTBS, CTSV, CUL3, CXCL9, DCT, DDIT4, DEDD2, DEFB1, DGAT1, DGKB, DHCR24, DHFR, DNM1, DPM1, DTX3, DTX4, DUSP10, DYRK1A, EFNA1, EFNB1, EIF2B2, EIF4G2, ELANE, ELAVL1, ENPP1, ENPP3, ERCC4, EXT2, F2RL1, FAH, FANCA, FCGR2A, FDPS, FEN1, FGF6, FGFR3, FLT4, FOXA2, FOXP1, FPGS, FTMT, FUT5, FZD1, FZR1, GABARAP, GABRB3, GALNT11, GALNT9, GAPDHS, GCDH, GCLC, GFAP, GFI1, GGH, GHRH, GNA11, GNAI1, GNAZ, GPR37, GPRASP3, GPRC5C, GPT2, GRM1, GSK3B, GSTK1, HACL2, HDAC10, HDAC5, HELB, HELLS, HGS, HIF1A, HK3, HLA-DPA1, HLA-DQA2, HPN, HRG, HS6ST1, HSD17B2, HSF2, HSPA12A, HSPE1, HTR1F, HTR3D, HTRA2, ID4, IDUA, IFI35, IFNA16, IFNA17, IL10RB, IL17F, IL18, IL22RA1, IL7R, IRAK4, ITGAL, ITGB3, KCNN4, KEAP1, KLK2, LCMT2, LPA, LPAR6, LPIN2, LRP8, LRRC15, LSM8, MAGI2, MAP2, MAP2K2, MAP2K3, MAP2K6, MAP3K1, MAP3K13, MAP3K3, MAPK8IP2, MAPK9, MAT2B, MAVS, MEF2A, MINPP1, MMP7, MMS19, MMUT, MOBP, MPG, MPI, MSH4, MSH5, MSR1, MTMR2, MYH2, MYH3, MYL1, NDUFS4, NEIL1, NEU4, NFS1, NMRK2, NMU, NOS1, NOTCH3, NR4A1, NR4A2, NT5C2, OAT, OGFR, OPRD1, OTUB1, P2RY1, P2RY6, PABPC1, PAX1, PAX5, PCNA, PDCD1, PDHA1, PDK1, PDLIM5, PGA4, PGAM1, PGD, PGF, PGK1, PGLYRP2, PHPT1, PIGB, PIGL, PIGX, PIWIL2, PLA2G12A, PLA2G3, PLEC, POLB, POLE2, POLR2B, POLR2H, POU5F1, PPARA, PPFIA4, PPIE, PPP1R3A, PPP2R2A, PRDM1, PRKCA, PRLR, PSMA6, PSMB10, PSMD13, PSMD6, RAB4A, RAB9A, RAD9A, RALA, RANBP1, RANGAP1, RBL1, RBL2, RBX1, RDH11, RDM1, RECQL, RECQL4, RETN, RFX5, RIPK1, RNASEL, RNF2, RPA4, RPL15, SCNN1B, SDC3, SERPINB5, SGK1, SH3GLB2, SHBG, SHC4, SHOC2, SLC27A4, SLC2A3, SMARCD1, SNAP29, SNCB, SNW1, SOD3, SOS1, SP3, SPTLC2, SRD5A1, ST8SIA1, STRA6, STX6, SUMO2, SUZ12, SYNJ2, TBK1, TCF4, TFAP2A, THRB, TIRAP, TLR9, TM2D1, TNFRSF17, TNFSF11, TNFSF13, TPMT, TRAF3, TRAF4, TREH, TRIB3, TRIM25, TSNAX, TTF2, UBE2A, UBE2G2, UCP1, UGT1A4, UGT1A9, UGT2A1, UNC5B, UQCRC1, UXT, VAMP2, VARS2, VDR, WAS, WASF3, WDFY3, XRCC3, XRCC5
